Paper: PMC8935132
Source: Rummagene, which extracts columns of genes from supplementary tables. Genes are given as human symbols even where the study used another organism, and not in the table's order.

Column: mmc1.docx-2-HCC_vs_Con
Caption: Multimedia component 1
Genes (81): SERPINB3, FLG2, FTL, KRT9, ANXA2, PRDX2, FBN1, GBF1, RRAGB, NES, KRT10, GSDMA, C8G, S100A7, POSTN, MPO, CAT, GAPDH, PSAP, CD44, A2ML1, KRT6A, BLMH, KRT77, MMRN1, MMP2, AHSG, MYL1, KPRP, KRT14, HSPB1, CDSN, RNASE7, CREG1, SERPINF1, KRT5, FGA, HRNR, KRT6C, KRT80, S100A8, S100A9, LGALSL, YWHAZ, LYZ, SEMG1, C1S, APCS, PRDX6, PAM, APOA4, SOD3, KRT1, DPP4, KRT78, ARG1, PRDX1, LCN1, TXN, KRT73, KRT15, MYH9, CAPN1, KRT2, CA2, HSPA5, TGM1, KRT13, UBA52, PIGR, GGCT, CFB, S100A16, P4HB, DSC1, LGALS3, PIP, H2BC21, NRP1, DSG1, ARF3

Column: mmc1.docx-2-CCA_vs_Con
Caption: Multimedia component 1
Genes (70): KRT2, HSPB1, KRT5, DSC1, KRT10, KRT77, LYZ, GGCT, CP, PZP, F13A1, ARG1, CDSN, KRT80, A2M, A2ML1, KRT1, KRT78, C4BPB, APOA4, SEMG1, PRDX1, HSPA5, COL6A3, KRT9, MMP2, PCSK6, CAMP, FLG2, P4HB, UBA52, THBS4, CALML5, PRG4, TXN, HSP90B1, HRNR, CAPN1, PIP, LGALS3, PCOLCE, C1S, S100A8, NES, SERPINB3, KRT7, DPP4, PKM, GSDMA, KRT6A, ARF3, KPRP, DCD, F7, BLMH, GGH, CREG1, S100A9, FABP5, AMY1A, ANXA2, MYH7, TGM1, KRT73, FGA, KRT84, CA2, PSMA7, PSMB2, PHKA1

Column: mmc1.docx-2-HCC_vs_CCA
Caption: Multimedia component 1
Genes (29): A2ML1, MYH9, PSAP, SELENOP, MYL1, F13A1, PSMB2, POSTN, KRT80, CDHR2, ASAH1, APOC3, S100A16, IGF2, HRNR, BPIFB1, SERPINB3, PRG4, CD44, COL6A3, HSPA5, PAM, FBN1, PHKA1, FCN2, KRT13, SRGN, PROS1, GBF1
